Paper: PMC9750823
Source: Rummagene, which extracts columns of genes from supplementary tables. Genes are given as human symbols even where the study used another organism, and not in the table's order.

Column: uxac085.nxml--Protein; uxac085_suppl_supplementary_tables.docx-0-Supplementary_Table_1_Proteins_analyzed_in_the_proximity_extension_assay_9
Caption: tofacitinib treatment, the percentage difference between protein levels before and after treatment were calculated. **Table 2**  The levels of soluble plasma proteins in patients with rheumatoid arthritis before and after 3-month treatment with tofacitinib and csDMARDs. Proteins with statistically significant and minimum 20% difference between baseline and 3-month visits are shown. Results with at least 50% difference are shown in boldIL-6IL-7IL-10IL-12BTNFSF14TNFRSF9CCL7CCL8CCL13CCL19CXCL1CXCL11CX3CL1MMP-1MMP-10AXIN1EN-RAGEFlt3LOSMSIRT2STAMBP
Genes (19): TNFSF14 CCL8 CX3CL1 CXCL11 S100A12 MMP10 SIRT2 AXIN1 IL12B CCL19 CXCL1 CCL13 IL6 STAMBP IL10 TNFRSF9 IL7 OSM CCL7

Column: uxac085_suppl_supplementary_tables.docx-0-Supplementary_Table_1_Proteins_analyzed_in_the_proximity_extension_assay
Caption: proportion (>25%) of samples were under LOD at baseline were discarded from further analysis (**Supplementary Table S1**)  Click here for additional data file
Genes (12): TSLP LIF NRTN IL10RA ARTN IL4 IL5 IL20RA NGF IL2RB IL13 IL2

Column: uxac085_suppl_supplementary_tables.docx-0-Supplementary_Table_1_Proteins_analyzed_in_the_proximity_extension_assay_3
Caption: proportion (>25%) of samples were under LOD at baseline were discarded from further analysis (**Supplementary Table S1**)  Click here for additional data file
Genes (36): CCL25 SLAMF1 NTF3 TNFSF12 CCL23 FGF19 IL17A TNFRSF11B TGFA CCL20 CD40 TNFSF10 GDNF SULT1A1 CXCL10 VEGFA CCL2 IL17C CXCL5 TNF CCL11 IFNG CDCP1 CCL28 CD6 CST5 IL10RB IL18 CXCL9 CCL3 TNFSF11 CD244 LIFR CCL4 CXCL6 ADA
